Paper: PMC11303640
Gene lists read by software from the paper's tables and supplementary files (Rummagene). Names were converted to human gene symbols, whatever the organism studied; row order is not kept.

Column: 262_2024_3777_MOESM1_ESM.pdf-11-Gene
Genes (24): BMX, CCNA2, CDH6, CDK1, CDON, CENPE, CLDN11, COL8A1, DLGAP5, GAPDH, ICAM1, IL32, KIF20A, NCAPH, NDC80, NRCAM, NUSAP1, PBK, PDLIM1, PLK1, SPRY1, TOP2A, TPX2, VCAM1
